Paper: PMC10064095 (part 2 of 4)
Source: Rummagene, which extracts columns of genes from supplementary tables. Genes are given as human symbols even where the study used another organism, and not in the table's order.

Column: Table4.XLS-WES_20220309_T7_JXPES22030004_t-GENE
Caption: Click here for additional data file
Genes (1371): A4GALT, AASS, ABAT, ABCA13, ABCA2, ABCA8, ABCB5, ABCC1, ABCD1, ABCD4, ABHD12, ABHD17A, ACAD11, ACADM, ACADSB, ACE, ACIN1, ACMSD, ACOX3, ACSL6, ACTC1, ACTG1, ACTN3, ACVR2B, ACY3, ADAM8, ADAMTS10, ADAMTS17, ADAMTS9, ADAMTSL4, ADAMTSL5, ADAR, ADGB, ADGRB3, ADGRE1, ADGRE3, ADGRF1, ADGRV1, ADHFE1, ADSL, AGBL1, AGO4, AGPS, AGRN, AGXT, AHI1, AHNAK, AHNAK2, AICDA, AIP, AIRE, AK9, AKAP11, AKAP7, AKAP9, ALDH7A1, ALG9, ALK, ALOX5AP, ALS2, ALYREF, AMH, ANGPT2, ANGPTL7, ANK1, ANKDD1A, ANKHD1, ANKLE2, ANKRD1, ANKRD33B, ANKRD35, ANKRD36C, ANKRD42, ANKS1A, ANO5, ANP32B, ANXA6, AP1S2, APBA3, APOA2, APOB, APOE, APOF, AQP7, ARFGEF2, ARHGEF10, ARHGEF10L, ARHGEF16, ARHGEF5, ARID1A, ARID1B, ARIH1, ARL6IP4, ARMCX4, ARMS2, ARRB1, ARSA, ARSB, ARSF, ART1, ARVCF, ASAH1, ASB10, ASB16, ASH1L, ASPM, ASXL3, ATAD3B, ATN1, ATP13A1, ATP1A3, ATP2A1, ATP2A3, ATP2C2, ATP6V0A4, ATP7B, ATR, ATXN1, AXIN1, AXL, B3GALT1, B4GALNT3, B4GALT4, BANK1, BARD1, BAZ2A, BBS1, BBS2, BBS9, BCL9, BCL9L, BCR, BEAN1, BEND2, BIN1, BLM, BLTP3B, BLVRA, BMP2K, BMP8A, BMPR1A, BRAF, BRCA2, BRD10, BRDT, BRICD5, BRINP1, BRME1, BTAF1, BTN1A1, BZW2, C19orf67, C1QTNF2, C1orf141, C20orf173, CACNA1A, CACNA1C, CACNA1G, CACNA1H, CACNA1I, CACNB2, CALD1, CANT1, CAPN10, CAPN3, CAPRIN1, CARD8, CASKIN1, CASQ2, CAT, CBL, CBS, CBX4, CBY1, CC2D2A, CCDC144A, CCDC146, CCDC170, CCDC69, CCDC78, CCDC88C, CCDC92B, CCR2, CCT5, CD19, CD248, CD276, CD2AP, CD300LG, CD36, CD40, CD46, CD93, CDH1, CDH13, CDH23, CDK4, CDKAL1, CDKN2A, CECR2, CENATAC, CENPO, CENPVL3, CEP120, CEP152, CEP164, CEP170B, CEP41, CFAP97, CFH, CFI, CFP, CFTR, CHAF1B, CHD7, CHFR, CHIT1, CHMP2B, CHN1, CHPF, CHRNA10, CHRNA2, CHRNA4, CHST15, CHST6, CHSY1, CILP2, CIMIP6, CIROP, CISD2, CLCN1, CLCNKB, CLN6, CLPS, CLPTM1L, CLTC, CMTR1, CNGB1, CNOT10, CNOT12, CNPY3, CNTN5, CNTNAP3, CNTNAP3B, CNTRL, COG1, COG7, COL11A1, COL1A2, COL2A1, COL4A3, COL4A4, COL5A1, COL5A2, COL6A2, COL6A3, COL6A5, COL6A6, COL9A2, COQ10B, CP, CPS1, CPT1B, CPT1C, CR1, CR2, CRB1, CRISPLD2, CROCC2, CRPPA, CRYGB, CSMD1, CSMD2, CSPG5, CTBP2, CTNND2, CTSA, CTSC, CTSV, CUL7, CUL9, CUX1, CXCL16, CYB561A3, CYBA, CYP11B1, CYP11B2, CYP27C1, CYP2A6, CYP2B6, CYP4V2, CYP4X1, D2HGDH, DAG1, DBT, DCBLD1, DCHS1, DCSTAMP, DDI2, DDR2, DEDD2, DEF6, DENND3, DENND4C, DEPDC1, DHCR7, DHDDS, DHRS1, DIABLO, DICER1, DIDO1, DIRAS2, DLC1, DLGAP3, DMD, DMRT1, DMXL1, DMXL2, DNAAF2, DNAH14, DNAH17, DNAH2, DNAH5, DNAH6, DNAI7, DNAJB6, DNAJC10, DNAL1, DNER, DNMBP, DPP7, DPY19L4, DRC11, DRC11L, DSC2, DSCAM, DSP, DST, DTNBP1, DUOX2, DUOXA2, DUS1L, DUSP15, DYNC2H1, EDA2R, EDAR, EFCAB13, EFCAB5, EFCAB8, EFR3A, EGF, EHBP1L1, EIF2B2, EIF4ENIF1, EIF5, ELAPOR1, ELF2, ELF4, ELMO3, ELN, EMC8, EN2, ENDOV, ENGASE, ENPP1, EOMES, EP300, EPB41L1, EPCAM, EPHB6, EPPK1, EPS8L1, ERAP1, ERGIC1, ERICH1, ERMARD, ERP29, ERVV-2, ESCO2, ESF1, ESX1, EVC, EVI2B, EVI5, EVPLL, EXOC3, F2, F5, FAM174B, FAM186A, FAM216B, FAM53A, FAM91A1, FAN1, FANCA, FANCB, FANCC, FANCD2, FANCF, FASN, FAT1, FAT4, FBLIM1, FBLN2, FBN1, FBRSL1, FBXL5, FBXO24, FBXW7, FCGR2A, FCGR2B, FCHO1, FCN3, FER1L5, FERMT1, FFAR3, FGA, FGD4, FGD5, FGF14, FGF9, FGFR3, FGFR4, FH, FHOD3, FIG4, FIP1L1, FKBP15, FLNB, FN3KRP, FOCAD, FOXB1, FOXD4L5, FOXF1, FOXK2, FOXL2, FOXO3B, FOXP1, FOXP4, FRY, FRZB, FTL, FUCA1, FUS, FYCO1, FZD4, FZD8, G3BP1, G6PC3, G6PD, GAGE12J, GALC, GALNT12, GALNT2, GALNT9, GAN, GARIN4, GARS1, GATA3, GATA4, GBP2, GCDH, GCSH, GDF1, GDPD4, GFPT1, GFRA4, GHDC, GHSR, GIGYF2, GJB4, GLB1, GLE1, GLI1, GLI2, GLI3, GLIPR1L2, GLIS3, GMFB, GNL2, GNPAT, GNRHR, GOLGA2, GOLGA3, GOLGA4, GOLGA6L2, GOLGA6L6, GOLGA7B, GOLGA8H, GOLGA8J, GOLGA8K, GOLGA8T, GP6, GPA33, GPC1, GPLD1, GPR155, GPR162, GPR31, GPRC5B, GPSM2, GRB10, GRB14, GRHPR, GRID2IP, GRIK1, GRIN2A, GRM1, GRPEL2, GSTM5, GTF2IRD2B, GTPBP3, GUCY2D, GXYLT1, GZMK, H3C2, H6PD, HABP2, HBS1L, HDAC7, HDLBP, HEATR3, HEATR5A, HEATR5B, HELB, HELZ2, HERC2, HERC4, HEXB, HHIPL1, HIRA, HIRIP3, HLCS, HMCN1, HMCN2, HMGN3, HNRNPH1, HOGA1, HPD, HPR, HPS3, HPS4, HRAS, HRC, HRG, HRNR, HS3ST2, HSD17B4, HSPA6, HSPB8, HSPBAP1, HYOU1, IAPP, ICE1, ID4, IDUA, IFNGR1, IFT140, IFT80, IGF1, IGF1R, IGF2R, IGFBP3, IGFN1, IL10, IL12RB2, IL17RA, IL17RC, IL19, IL3, IL32, IL4R, IL6ST, IL7R, ILDR1, INCENP, INF2, INSR, INTS3, INTS8, IQCB1, IQCE, IQCH, IQGAP2, IRAG2, IRAK3, IRF2, IRF5, ISG15, ITGA2, ITGB2, ITGB6, ITPR1, ITPR3, IYD, IZUMO2, JAK2, JOSD2, JPH1, JUP, KALRN, KANSL1L, KAT5, KCNJ12, KCNQ3, KCNT1, KCNV2, KDM3A, KDM4B, KDM5A, KDM5D, KDM6B, KIAA0408, KIAA0753, KIAA1217, KIAA1958, KIF13B, KIF16B, KIF27, KIF5B, KIF7, KIFBP, KLC3, KLF18, KLHL10, KLHL3, KLHL33, KLHL40, KLK15, KLKB1, KMT2A, KMT2C, KMT2D, KNDC1, KPNA3, KRR1, KRT17, KRT26, KRT76, KRT77, KRTAP10-9, KRTAP2-2, KRTAP2-3, KRTAP4-7, KSR2, KYAT3, LAMA3, LAMA5, LAMB4, LAMC1, LAMC2, LAMTOR1, LARS2, LAYN, LCA5, LCN9, LCTL, LDB3, LDLR, LGALS9B, LGR6, LHX9, LIFR, LILRA4, LIMCH1, LIMK2, LIPC, LMBR1, LMOD3, LMTK3, LOC102724197, LOC400499, LOXL4, LPCAT3, LRCH3, LRP1, LRP2, LRP5, LRP6, LRPPRC, LRRC43, LRRFIP1, LRRK2, LRRTM1, LSR, LUZP4, LYST, LYZ, MAGEC1, MAGEE1, MAN2B2, MAP1A, MAP2, MAP2K1, MAP3K19, MAP3K4, MAPK8IP3, MARCHF6, MBD3, MBD5, MC1R, MCC, MCCC1, MCCC2, MCF2, MCF2L, MCM3AP, MCM7, MDFIC, MDM2, MECP2, MED16, MED23, MEDAG, MEFV, MEGF11, MEI1, MELK, MEOX2, METTL2A, METTL2B, MGAT4B, MGAT5, MGAT5B, MIA2, MIDN, MIER1, MLANA, MLC1, MLH1, MLXIPL, MMAB, MMP14, MMP17, MMP24OS, MMP8, MMP9, MOB3A, MOCS2, MORF4L2, MOV10L1, MRI1, MRM3, MRPL13, MRPL15, MRPS17, MRPS18C, MSH2, MSH3, MSH6, MST1, MTCL2, MTF2, MTHFR, MTMR2, MTR, MTRR, MUC12, MUC16, MUC19, MUC2, MUC3A, MUC5AC, MUC5B, MUC6, MVP, MYBPC2, MYCBPAP, MYCT1, MYH6, MYH7, MYLK, MYO1C, MYO1D, MYO1E, MYO3A, MYO5B, MYO5C, MYOF, MYOT, MYRFL, MYT1L, MYZAP, N4BP2L2, NAV1, NAV2, NBEAL1, NBPF1, NBPF10, NBPF9, NCAPH2, NCF1, NCOR2, NDE1, NDUFA10, NDUFS1, NDUFS2, NEB, NEFH, NEFL, NEK3, NEK7, NFAT5, NIPBL, NKAIN3, NKAIN4, NKD2, NKX1-1, NMNAT3, NMT1, NOC4L, NOD2, NOS3, NOTCH3, NOX5, NOXA1, NPAP1, NPHS1, NPHS2, NPIPA1, NPIPB6, NPL, NPTX2, NQO1, NR2E3, NR3C1, NR4A1, NR5A1, NRDC, NRG3, NRXN1, NSFL1C, NT5C1B, NTSR1, NUCB2, NUP188, NUP98, NWD2, NYNRIN, OAZ1, OBSCN, OCIAD1, ODAD3, OLFML2B, OPA3, OPRM1, OPTN, OR10A5, OR11H12, OR2F1, OR2T11, OR2T35, OR3A3, OR4C15, OR4C5, OR4E2, OR4F21, OR4M2, OR4X2, OR51G2, OR56A4, OR8B2, OR8B3, OR8B4, OR8U1, ORC3, ORC6, OSBPL3, OSBPL7, OTOA, OTOGL, OVCH1, OXCT1, OXSM, P3H1, PABPC1, PABPC3, PAFAH1B1, PAH, PALM3, PAPOLG, PAPSS2, PARP4, PARP8, PARVA, PAX3, PAX9, PBRM1, PCBP3, PCDH12, PCDHA1, PCDHB8, PCDHGA1, PCDHGB2, PCK1, PCNX4, PCSK1, PCSK9, PDCD2, PDE3A, PDE6B, PDE6C, PDE8B, PDGFRA, PDHX, PDIA5, PDIA6, PEAK3, PEF1, PER1, PEX1, PEX5, PEX7, PGLYRP2, PGS1, PHF20, PHF24, PHKA1, PHKG2, PHRF1, PIDD1, PIGK, PIGT, PIK3CA, PIKFYVE, PITPNM3, PJVK, PKD1, PKD1L1, PKHD1, PKHD1L1, PKN3, PLA2G12A, PLA2G4E, PLA2G4F, PLAG1, PLCL2, PLEC, PLEKHG4B, PLEKHG7, PLIN4, PLXNA3, PLXNB1, PMS2, PNPLA3, PNPLA7, POLE3, POLH, POLR2J3, PORCN, POTEE, POU4F2, PPA1, PPEF2, PPIB, PPP1R12C, PPP1R26, PPP1R3A, PPP1R9B, PRAG1, PRC1, PRDX5, PRICKLE1, PRIM2, PRKCQ, PRKCSH, PRKDC, PRODH, PRRC2C, PRSS1, PRSS3, PRSS36, PRX, PSMD12, PSPH, PTCHD3, PTEN, PTGR1, PTPRD, PTPRJ, PTPRS, PUSL1, PXDNL, R3HDM4, RAB18, RAB28, RAB30, RAB3GAP2, RABEP1, RAD21, RAD52, RAG2, RAI1, RAPGEF3, RASSF6, RAX, RB1, RBBP6, RBM15B, RBM28, RBMS1, RBMXL3, RD3, RDH12, RDH14, RDH5, RDX, RELN, RGPD3, RHBDF1, RHO, RIOK1, RIPOR2, RLF, RLIM, RNF122, RNF123, RNF207, RNF213, RNF223, ROM1, RP1, RP1L1, RPAP1, RPAP3, RPL3, RPP14, RPS6KA4, RPS6KB2, RREB1, RSPH9, RTN2, RTN4, RTN4R, RUBCNL, RUNDC3B, RUSC2, RXFP2, RXFP3, RYR1, SAA1, SACK1A, SAMD11, SAP130, SAP30L, SAXO2, SAXO5, SBF1, SCAMP3, SCAP, SCFD2, SCG2, SCLY, SCN10A, SDAD1, SDHA, SDR39U1, SEC63, SECISBP2, SELENON, SELENOO, SEMA3A, SEMA4G, SENP1, SERINC1, SERPINA1, SERPINA5, SERPINE1, SETD5, SFTPA1, SH3BP2, SH3PXD2B, SH3TC2, SHANK1, SIGIRR, SIGMAR1, SIX3, SKA3, SKOR2, SLC10A4, SLC12A3, SLC12A6, SLC16A1, SLC16A14, SLC16A8, SLC17A8, SLC22A24, SLC22A5, SLC23A2, SLC24A2, SLC24A3, SLC25A13, SLC28A1, SLC38A12, SLC39A10, SLC39A4, SLC43A1, SLC45A4, SLC46A1, SLC52A3, SLC5A3, SLC5A5, SLC5A9, SLC6A19, SLC6A2, SLC75A1, SLC9A2, SLCO1B1, SLCO4A1, SLIT2, SLITRK1, SLX4, SMAD9, SMIM41, SMKR1, SMOC2, SMYD4, SNAP29, SNAPC3, SNED1, SNTG2, SNX13, SNX18, SOCS5, SOHLH1, SORL1, SOX5, SP110, SPATA13, SPATA31A3, SPATA31D4, SPDYE18, SPDYE2, SPEG, SPHK2, SPMIP5, SPPL2B, SPRED1, SPTA1, SQSTM1, SRD5A2, SRD5A3, SRGAP2, STAB1, STARD13, STARD7, STAT6, STK11, STOX1, STX11, SULT1B1, SUN1, SVIL, SYN2, SYNE1, SYNE2, SYNPO, SYTL2, TAB2, TAF1B, TAF4B, TAS2R31, TAS2R43, TAT, TAX1BP1, TBC1D10B, TBC1D3B, TBP, TBX19, TBX3, TBX5, TBXAS1, TCAP, TCF4, TCF7L2, TCP1, TDG, TET2, TEX10, TFAP2B, TFB1M, TFEB, TGFBI, TGFBRAP1, TGM1, TGM4, TH, THADA, THAP11, THBS4, THOP1, TIAM2, TICRR, TIGD6, TIGD7, TIPE2, TJAP1, TK2, TLL1, TLN2, TLR1, TMA7, TMCC3, TMEM191B, TMEM191C, TMEM200C, TMEM54, TMPRSS3, TMPRSS4, TNFRSF1A, TNFRSF1B, TNFRSF6B, TNK1, TNK2, TNNI3, TNNT2, TNS3, TOE1, TOM1L1, TOR1A, TOR1AIP1, TP53, TP53BP1, TPR, TPRX1, TPX2, TRAF3IP3, TRAK1, TRAPPC9, TRIL, TRIM41, TRIM59, TRIP11, TRPM1, TRPM6, TRPS1, TRPV2, TSHB, TSHZ1, TSPAN12, TSPAN15, TSPAN32, TTBK1, TTLL3, TTLL5, TTLL6, TTN, TTYH1, TUBGCP6, TUFT1, UBC, UBE3B, UBN2, UBOX5, UBQLN3, UBR1, UCN3, UCP1, UGT1A1, UIMC1, UMPS, UNC119, UNC80, UPB1, UQCRH, UQCRQ, UROS, USF3, USP17L18, USP17L2, USP17L22, USP33, USP49, UTP14C, UTP20, UTP3, VAMP1, VAMP3, VAX2, VCL, VEGFC, VHL, VKORC1, VLDLR, VN1R1, VPS13A, VPS35L, VSIG2, VSIG4, VWF, WAPL, WDR20, WDR36, WDR4, WDR41, WDR62, WDR72, WDR97, WEE1, WFS1, WHRN, WNK2, WNT5A, WRN, WWC2, WWOX, XAB2, XPNPEP3, XPO4, XPO5, XRCC1, XRCC5, YARS1, YTHDF1, ZACN, ZAN, ZBTB33, ZC3H3, ZC3H4, ZC3H7B, ZDHHC12, ZDHHC21, ZDHHC8, ZEB1, ZEB2, ZFYVE26, ZGPAT, ZIC2, ZMYND12, ZNF138, ZNF141, ZNF181, ZNF19, ZNF20, ZNF202, ZNF208, ZNF224, ZNF229, ZNF236, ZNF28, ZNF284, ZNF292, ZNF318, ZNF335, ZNF337, ZNF366, ZNF41, ZNF419, ZNF440, ZNF443, ZNF446, ZNF549, ZNF559, ZNF574, ZNF594, ZNF595, ZNF626, ZNF628, ZNF646, ZNF66, ZNF671, ZNF705D, ZNF705G, ZNF773, ZNF780A, ZNF844, ZNF888, ZRANB3, ZSCAN10, ZSWIM8, ZXDC

Column: Table1.XLS-Sheet-GENE
Caption: Click here for additional data file
Genes (1382): A4GALT, ABCA1, ABCA10, ABCA13, ABCA4, ABCA7, ABCB1, ABCB5, ABCB7, ABCC1, ABCC12, ABCD1, ABCG1, ABI3, ABLIM1, ACAA1, ACADSB, ACOT7, ACSBG1, ACSM5, ACSS3, ACTC1, ACTN1, ACTN3, ACTN4, ACVR2B, ADA, ADAM11, ADAMTS10, ADAMTS13, ADAMTS14, ADAMTS17, ADAMTS2, ADAMTS7, ADAMTSL1, ADAMTSL4, ADAR, ADCK5, ADCY10, ADCY2, ADCY5, ADGRE1, ADGRE3, ADGRF3, ADGRG6, ADGRV1, ADNP2, ADO, AGBL3, AGO2, AGPS, AGXT, AHNAK2, AHSP, AIRE, AK8, AKAP11, AKAP13, AKAP9, AKIP1, ALDH2, ALDH3B1, ALDH7A1, ALG12, ALG9, ALK, ALKBH3, ALMS1, ALOX5AP, ALPG, AMDHD2, AMMECR1L, AMY2A, ANAPC5, ANGPTL5, ANGPTL6, ANK3, ANKAR, ANKDD1B, ANKFY1, ANKRD1, ANKRD11, ANKRD26, ANKRD36C, ANKRD40CL, ANKRD50, ANKS1A, ANO5, ANO7, ANTXR2, ANTXRL, AP3S1, AP5Z1, APBB1, APC2, APOB, AQP3, AQP7, ARFGEF2, ARHGAP1, ARHGAP10, ARHGAP30, ARHGAP6, ARHGEF10L, ARHGEF18, ARID1B, ARIH1, ARMC9, ARMCX4, ARSA, ARSB, ARSJ, ASAH1, ASAP3, ASB10, ASIC3, ASIC5, ASPM, ASTN1, ATAD3C, ATG2B, ATL1, ATP10A, ATP2A3, ATP2C1, ATP2C2, ATP6V0D1, ATP7B, ATPAF2, ATXN1, ATXN10, ATXN2, ATXN3, AUH, AVPR2, B3GNT3, BAAT, BBS2, BBS4, BCL11A, BCR, BDH1, BEAN1, BEND4, BFSP1, BICDL2, BLM, BLOC1S4, BMP2K, BMPR1A, BMPR1B, BMPR2, BPIFB2, BPIFB3, BPIFB4, BRAF, BRCA1, BRCA2, BRD10, BRINP1, BRME1, BSN, BSPH1, BTNL3, BUB1B, BZW2, C3, C4orf50, C9orf72, CACNA1A, CACNA1D, CACNB2, CACNB4, CADM1, CALY, CAMK1G, CAPN13, CAPN3, CARMIL1, CARS2, CASQ2, CAST, CATSPER2, CBL, CBLN4, CCDC121, CCDC148, CCDC180, CCDC50, CCDC70, CCDC88C, CCKBR, CCL2, CCNE1, CCNJL, CCR5, CCRL2, CCSER2, CCT5, CD19, CD2AP, CD44, CD6, CDAN1, CDC37, CDH1, CDH23, CDH3, CDK4, CDK5RAP2, CDKAL1, CDKN2A, CEBPA, CELSR1, CENPVL3, CEP170B, CEP250, CEP290, CEP350, CEP41, CES5A, CFAP184, CFAP418, CFAP44, CFAP53, CFAP54, CFAP58, CFAP70, CFI, CFTR, CHD6, CHD7, CHIT1, CHML, CHRNA2, CHRNA4, CHST15, CHSY1, CIAO3, CIC, CINP, CISD2, CLCN1, CLCN5, CLCNKB, CLEC17A, CLN6, CLPB, CLTCL1, CMIP, CNGA2, CNGB1, CNOT10, CNOT11, CNTN3, CNTNAP4, COG7, COL18A1, COL1A2, COL20A1, COL22A1, COL2A1, COL3A1, COL4A2, COL4A3, COL4A4, COL5A2, COL9A1, COMTD1, CPAMD8, CPAP, CPED1, CPNE3, CPS1, CPT2, CREB3L3, CRISPLD1, CRLF1, CRNKL1, CROCC, CRPPA, CRTAP, CRYBB2, CRYBG2, CSMD1, CSNK1G2, CSPG4, CST11, CTAGE4, CTBP2, CTC1, CTDP1, CTNNA3, CTRB2, CTSA, CTSC, CYBA, CYCS, CYFIP1, CYP11B1, CYP11B2, CYP27A1, CYP39A1, CYP4V2, DALRD3, DBT, DCAF4, DCDC1, DCST1, DDO, DDR2, DDX23, DDX43, DDX59, DEFB116, DENND3, DGKQ, DHFR, DICER1, DISP2, DISP3, DKK3, DLG1, DMD, DMKN, DMRT1, DMRT3, DMRTA1, DMXL1, DNAH1, DNAH11, DNAH14, DNAH2, DNAH5, DNAH6, DNAH9, DNAI7, DNAJB12, DNAJC22, DNAL1, DNHD1, DOC2A, DOCK11, DOCK8, DOT1L, DPP3, DPYD, DPYSL2, DRC11L, DRD4, DSC2, DSCAML1, DSG4, DSP, DSPP, DTHD1, DTNA, DTNBP1, DUOX2, DUOXA2, DYNC2H1, EDA2R, EDAR, EEF2KMT, EFCAB13, EFHC1, EFR3A, EHD3, EIF4G1, ELMO3, ELN, ELOA2, ELP3, EMG1, EN2, ENGASE, ENPP1, ENPP7, ENTREP3, EOMES, EP300, EPB41L3, EPB41L5, EPHA2, EPHB1, EPHX2, ERAP1, ERBIN, ERCC6L2, ERFE, ESCO2, ESYT2, EVL, EXOC8, EXOSC4, EXPH5, EYS, F13A1, F2, F5, FAAP20, FAM13B, FAM149B1, FAM219A, FAM25A, FAM47C, FAN1, FANCA, FANCD2, FANCE, FANCF, FANCM, FARP1, FASN, FASTKD2, FAT4, FBN1, FBN2, FBRSL1, FBXO10, FBXW8, FCGR2B, FCRL6, FECH, FERMT1, FGF14, FGF20, FGF9, FGFBP3, FGFR2, FGFR4, FHOD1, FIG4, FIRRM, FLG, FLNB, FLVCR1, FNDC1, FOCAD, FOLH1, FOLR1, FOXF1, FOXP1, FOXP2, FRG1, FRRS1, FSIP1, FSIP2, FTL, FUCA1, FUS, FYCO1, FZD4, G6PC1, GABRD, GAL3ST4, GALC, GALNTL6, GAN, GARRE1, GARS1, GAS6, GATA3, GATA4, GBP2, GBP6, GCC2, GCDH, GDAP1, GDAP1L1, GDNF, GFI1, GFPT1, GGT1, GHRL, GK5, GLB1, GLI2, GLIS3, GNL3L, GNPAT, GNPNAT1, GNPTAB, GOLGA6C, GOLGA6L2, GOLGA8J, GOLGA8M, GOLGA8R, GOLGA8S, GOLGA8T, GP9, GPATCH1, GPR180, GPRIN1, GRHPR, GRIA1, GRIN2A, GRIN2D, GRIP1, GRM5, GRM6, GSAP, GTF3C1, GTPBP3, GUCA2A, GUCY2D, GYPC, H2BC11, H3C1, H3C2, H3Y1, H6PD, HACD1, HACL1, HADHA, HAP1, HBB, HDAC4, HEATR1, HEATR5A, HECTD4, HEG1, HERC2, HEXB, HHLA1, HIP1R, HIPK3, HIVEP1, HMMR, HMX2, HNF1A, HOGA1, HOOK1, HOXD10, HPD, HPS3, HPS4, HRAS, HRCT1, HRH4, HRNR, HSD17B4, HSF4, HSPA8, HSPG2, HTR1E, HYDIN, IBA57, IER3IP1, IER5L, IFNGR2, IFNLR1, IFT88, IGF1, IGF1R, IGFALS, IGFLR1, IGHMBP2, IGSF10, IL10, IL10RA, IL17RA, IL17RC, IL18BP, IL32, IL33R, IL5RA, IL6ST, IL7R, ILF3, INCENP, INSR, IQCF6, IQCN, IQGAP1, IQGAP2, IQSEC1, IRF2, IRF5, IRGM, ITGB1, ITGB1BP1, ITGB2, ITPA, ITPR1, IYD, JAKMIP1, JHY, JMJD1C, KAT2A, KCNE2, KCNH7, KCNJ12, KCNN3, KCNT1, KCTD16, KCTD2, KDM1B, KDM3A, KDM4C, KDM6B, KDM7A, KIAA0825, KIAA1328, KIAA1549, KIAA1755, KIF13A, KIF18B, KIF19, KIF1C, KIF22, KIF24, KIF26A, KIF3B, KIF7, KIT, KLC2, KLF18, KLHL27, KLHL3, KLHL38, KLK4, KLKB1, KMT2C, KMT2D, KRABD3, KRR1, KRT13, KRT6C, KRT86, KRTAP10-4, KRTAP10-6, KRTAP10-7, KRTAP2-2, KRTAP3-1, L1TD1, L3MBTL3, LAMA2, LAMA4, LAMA5, LAMB4, LAMC1, LARP1, LBHD1, LCT, LDLR, LDLRAD2, LEP, LGR4, LGR5, LHFPL5, LIFR, LIG1, LILRB1, LILRB2, LIN37, LIPA, LIPC, LIPT2, LITAF, LMO7, LMX1A, LOC400499, LOXL2, LPCAT4, LPL, LRGUK, LRP2, LRP5, LRP8, LRPPRC, LRRC15, LRRC45, LRRD1, LRRK1, LRRTM3, LTB4R, LTN1, LUC7L3, LYPD5, LYST, M6PR, MAGEC1, MAGEE2, MAGI1, MALRD1, MALT1, MAMDC4, MAML1, MAP1S, MAP2K1, MAP2K3, MAP3K14, MAP3K4, MAPK15, MARK4, MATN1, MCCC2, MECP2, MED12, MED4, MEF2C, MEGF10, MEOX2, MESP1, METTL2B, METTL6, MFSD2B, MGAT4B, MGLL, MICAL2, MKI67, MKNK2, MLH1, MLH3, MLYCD, MMAA, MMAB, MMD, MMP15, MMP24OS, MMP8, MMRN1, MOCS2, MORC2, MPP3, MRAP, MRC2, MRE11, MROH2A, MRPL2, MRPS9, MSH2, MSH3, MST1, MT1A, MT2A, MTA1, MTERF2, MTFMT, MTHFR, MTIF2, MTR, MTRR, MTTP, MUC12, MUC16, MUC17, MUC19, MUC2, MUC20, MUC3A, MUC5AC, MUC5B, MUC6, MVB12A, MYBPH, MYCBPAP, MYCT1, MYH3, MYH6, MYH7B, MYLK, MYO15A, MYO1A, MYO3A, MYO5B, MYOF, MYOT, MYRF, NAA16, NACA, NACAD, NACC2, NALF1, NAPRT, NARF, NAT14, NBAS, NBPF1, NBPF9, NCF1, NCOA3, NCOA6, NCOA7, NCOR2, NCSTN, NDN, NDST2, NDUFB7, NDUFS2, NDUFV2, NEB, NEFL, NEIL3, NEK1, NEMF, NEO1, NEXMIF, NFIB, NFYA, NHSL2, NIBAN1, NIT1, NLGN3, NLRP14, NLRP2, NLRP4, NME9, NOLC1, NOS3, NOTCH2, NOTCH3, NPAS3, NPHP4, NPHS1, NPHS2, NPIPB12, NPR3, NPY4R, NR2E3, NR4A1, NR4A2, NR5A1, NRBP2, NRG2, NRG3, NRXN1, NTMT1, NUBPL, NUCB2, NUP35, NUP42, NUTM2E, NUTM2F, OAT, OBSCN, ODC1, OLFML2B, OPTN, OR10J1, OR11H12, OR13D1, OR1Q1, OR2A42, OR2AG1, OR2L8, OR2T1, OR2T12, OR2T29, OR2T3, OR2T35, OR4C5, OR4D9, OR4F21, OR51V1, OR5B3, OR5H15, OR5M1, OR6A2, OR6S1, OR8U1, OSBPL10, OSBPL1A, OTUD7A, P2RX5, PABPC1, PAFAH1B1, PAFAH2, PAH, PAPLN, PAPSS2, PARP4, PARPBP, PAX3, PAX4, PAX6, PAX9, PCBP1, PCDH12, PCDH15, PCDHA1, PCDHB14, PCDHB15, PCDHGA1, PCDHGA6, PCDHGA8, PCED1A, PCK1, PCK2, PCMTD1, PCSK9, PDCD2L, PDE10A, PDE11A, PDE6B, PDGFRA, PDZD7, PELI2, PERCC1, PEX1, PEX5, PEX6, PEX7, PFKFB3, PFKM, PGD, PGM1, PHF20, PHKA1, PHKB, PHLDA1, PHLPP2, PIEZO1, PIGK, PIKFYVE, PITPNM2, PITPNM3, PIWIL4, PKD1, PKHD1, PKHD1L1, PKP1, PLCD1, PLCE1, PLCG2, PLCL2, PLEC, PLG, PLGRKT, PLOD3, PLS3, PMS2, PNCK, POLH, POLM, POLN, POLR1A, POM121L2, POSTN, POTEA, POTEF, POTEJ, POTEM, PP2D1, PPFIA1, PPFIBP1, PPIF, PPL, PPP1R1C, PPP1R3A, PRAMEF17, PRC1, PRDM16, PREX2, PRICKLE1, PRKRA, PRR14L, PRR36, PRRC2B, PRRT3, PRSS1, PRSS3, PRSS36, PRSS50, PSG3, PTCH1, PTEN, PTGFRN, PTGR1, PTPN6, PTPRD, PTPRS, PUS3, PUS7L, PXDN, PYGB, PYGL, PYGM, PZP, QNG1, QRICH2, QSER1, RAB11FIP1, RAB11FIP3, RAB23, RABAC1, RAD51C, RANGAP1, RAP1GAP2, RBM34, RBM47, RBMS1, RBMXL3, RD3, RDH13, RDX, REG3A, RELN, RET, REXO1, RFWD3, RGPD4, RHBDF2, RHO, RHOT1, RIC1, RIF1, RIMBP2, RIMOC1, RNF121, RNF126, RNF169, RNF17, RNF207, RNF222, RNF43, RNPEPL1, ROS1, RP1, RP1L1, RPGRIP1, RPS16, RPS6KA2, RPS6KB2, RRAD, RS1, RUNDC3B, RXFP2, RYR1, RYR2, RYR3, SAA1, SARM1, SCAMP3, SCAMP5, SCIMP, SCIN, SCNN1A, SDC3, SDHA, SDHAF3, SDR42E2, SEC14L1, SEC63, SELE, SELENON, SEMA3F, SEMA4G, SENP1, SEPSECS, SEPTIN1, SERINC1, SERINC4, SERPINA5, SERPINF1, SERTM1, SFTPA1, SGCG, SGSM3, SH2D1A, SH2D3C, SH2D4B, SH3BP2, SH3PXD2A, SH3PXD2B, SH3TC1, SH3TC2, SHROOM2, SIGLEC10, SIGLEC5, SIGMAR1, SIK2, SIRPB1, SIX3, SKIC3, SLC12A3, SLC15A3, SLC16A14, SLC19A1, SLC1A3, SLC22A25, SLC22A5, SLC25A13, SLC27A3, SLC29A2, SLC39A4, SLC43A3, SLC46A1, SLC4A11, SLC4A9, SLC6A19, SLC6A20, SLC6A3, SLCO1B1, SLFN13, SLIT2, SLITRK1, SLU7, SMAD3, SMAD7, SMAD9, SMARCAL1, SMC1A, SMG5, SMG6, SNAP29, SNCA, SNTN, SNX19, SNX31, SNX9, SOBP, SOCS2, SORCS2, SORL1, SORT1, SOX8, SP100, SP110, SPAG1, SPAG9, SPAST, SPATA1, SPATA31C1, SPATA31C2, SPATA31H1, SPATA7, SPDYE6, SPEG, SPG7, SPIRE1, SPIRE2, SPNS2, SPOCD1, SPP1, SPRED1, SPRR2D, SPTA1, SPTB, SPTBN5, SRD5A3, SRM, SRRM2, SSBP3, SSC5D, SSH1, SSX3, ST6GALNAC5, ST8SIA2, STAB1, STAC3, STAG2, STAT1, STAT5B, STK11, STK36, STOX1, STS, STX11, STXBP5L, SULF1, SULT1A2, SULT1B1, SUN1, SUPT20HL1, SVEP1, SYCP1, SYCP2, SYDE1, SYF2, SYNE1, SYNJ2, SYNM, SYT14, SYTL3, TAB2, TAF7L, TARBP1, TAS2R13, TAS2R19, TAS2R31, TASP1, TAT, TBC1D1, TBC1D24, TBC1D3B, TBC1D8B, TBK1, TBL3, TBP, TBX19, TBX20, TBX3, TBX5, TBXAS1, TCF4, TCN2, TCTN2, TDG, TDRD12, TDRD6, TDRKH, TEAD4, TECPR1, TECPR2, TEP1, TET2, TEX2, TFAP2B, TFR2, TG, TGFB2, TGFBI, TGM1, TGM7, THAP8, THOC2, THUMPD3, TICAM1, TIGD6, TKT, TLCD5, TLL1, TLN2, TLR1, TMBIM6, TMEM128, TMEM229B, TMEM25, TMEM259, TMEM260, TMEM270, TMEM62, TMPRSS11A, TMPRSS15, TNFRSF11A, TNFRSF1A, TNK1, TNNI3, TNS1, TOM1L1, TOP2B, TOR1AIP1, TP53BP1, TP53I11, TPP1, TPPP, TRABD2A, TRAPPC11, TREH, TRIM37, TRIM64B, TRMO, TRPS1, TRPV1, TSHB, TSHZ1, TSPAN12, TSPAN19, TSPAN31, TSPEAR, TTC28, TTC9, TTN, TUBB2A, TUBB2B, TUBB8, TUBGCP2, TUT7, TWNK, TXNRD1, UACA, UBAP2, UBAP2L, UBC, UBE2C, UBE2D4, UBE3B, UCHL1, UCHL5, UGT1A1, ULK1, ULK4, UMODL1, UMPS, UNC45B, UNC5CL, UQCRQ, USF3, USH2A, USP15, USP17L18, USP17L22, USP17L4, USP38, UVSSA, VANGL1, VAT1L, VCL, VCX3A, VDAC1, VDR, VLDLR, VPS13B, VPS16, VSX1, VWA8, WBP4, WDR12, WDR19, WDR35, WDR43, WDR72, WFS1, WHRN, WIF1, WLS, WNK1, WNT5A, WWOX, XAGE3, XIAP, XKR6, XPNPEP3, XRCC1, YIPF7, YME1L1, ZAN, ZBTB33, ZC3H13, ZCCHC14, ZEB2, ZFAND2B, ZFHX2, ZFHX3, ZFP82, ZGRF1, ZHX2, ZIC5, ZMYND15, ZNF101, ZNF135, ZNF136, ZNF141, ZNF142, ZNF155, ZNF177, ZNF197, ZNF219, ZNF222, ZNF230, ZNF257, ZNF263, ZNF268, ZNF287, ZNF347, ZNF350, ZNF41, ZNF438, ZNF443, ZNF444, ZNF454, ZNF469, ZNF483, ZNF569, ZNF595, ZNF596, ZNF600, ZNF607, ZNF616, ZNF646, ZNF649, ZNF658, ZNF665, ZNF674, ZNF677, ZNF692, ZNF705B, ZNF764, ZNF773, ZNF791
